Gene lists read by software from the paper's tables and supplementary files (Rummagene). Names were converted to human gene symbols, whatever the organism studied; row order is not kept.

Genes (45): FOXI2 FOXR2 FOXP2 FOXD1 FOXE1 FOXK2 FOXA2 FOXC1 FOXN3 FOXB2 FOXR1 FOXP1 FOXD4L1 FOXF2 FOXD4 FOXK1 FOXN2 FOXJ3 FOXP4 FOXL1 FOXP3 FOXO3 FOXA3 FOXJ1 FOXS1 FOXO1 FOXO4 FOXN1 FOXI1 FOXD2 FOXD4L3 FOXQ1 FOXC2 FOXB1 FOXE3 FOXM1 FOXF1 FOXA1 FOXD3 FOXG1 FOXJ2 FOXN4 FOXI3 FOXH1 FOXL2
Column: fonc-09-00234.nxml--Gene
Caption: monomers directing transcription (through DNA binding), acting as a platform to coordinate transcription factors (**2**)  FOX family members' gene card informationFOXA2FOXA1FOXB2FOXB1FOXC2FOXC1FOXD2FOXD1FOXD4L3FOXD4FOXD4L6FOXE3FOXE1FOXF2FOXF1FOXI3FOXI1FOXJ3FOXJ2FOXK2FOXK1FOXO3FOXN4FOXN3FOXN2FOXN1FOXO1FOXP2FOXP1FOXP4FOXR2FOXR1

Genes (32): FOXB1 FOXD1 FOXP1 FOXF2 FOXN1 FOXI1 FOXE3 FOXC2 FOXF1 FOXK2 FOXO1 FOXJ2 FOXD4L6 FOXK1 FOXA1 FOXR1 FOXI3 FOXR2 FOXO3 FOXD4 FOXA2 FOXN3 FOXD2 FOXD4L3 FOXN2 FOXJ3 FOXC1 FOXB2 FOXE1 FOXP2 FOXN4 FOXP4
Column: fonc-09-00234.nxml--Important_paralog

Paper: PMC6555274
